Paper: PMC5762839
Gene lists read by software from the paper's tables and supplementary files (Rummagene). Names were converted to human gene symbols, whatever the organism studied; row order is not kept.

Column: cdd2017144x1.docx-0-Gene
Caption: Click here for additional data file
Genes (12): BGLAP, GAPDH, IBSP, SIRT1, SIRT2, SIRT3, SIRT4, SIRT5, SIRT6, SIRT7, SOD1, SOD2
